Source: Rummagene, which extracts columns of genes from supplementary tables. Genes are given as human symbols even where the study used another organism, and not in the table's order.

Genes (10): AGT, GNG7, NMUR2, FPR2, ITGAM, ITGB2, GNG4, FCER1G, CYBB, C3AR1
Column: fmolb-09-843580.nxml--Gene
Caption: The ten genes with the highest degree of connectivity (listed in **Table 1**)  The genes and primers used for experimental validation by qRT-PCRFPR2ITGAMC3AR1FCER1GCYBBITGB2GNG4NMUR2GNG7AGT

Paper: PMC9431028
